Source: Rummagene, which extracts columns of genes from supplementary tables. Genes are given as human symbols even where the study used another organism, and not in the table's order.

Genes (5): TNFSF10, IL2, PAEP, MTX1, SGSM3
Column: fimmu-08-01911.nxml--Toxin_conjugate
Caption: that identify CSPG4 as a promising target for therapeutic approaches, including monoclonal antibodies (Table **1**)  Antibody-based treatment approaches targeting CSPG4MTXPEGIL-2(213)Bi-cDTPA212PbMAPTRAILIR700 (photosensitizing agent)

Paper: PMC5767725
